Paper: PMC10811902
Source: Rummagene, which extracts columns of genes from supplementary tables. Genes are given as human symbols even where the study used another organism, and not in the table's order.

Column: 12935_2024_3228_MOESM1_ESM.docx-0-Gene
Genes (249): PDPK1 IREB2 LGR5 CTAGE4 TERT PIWIL2 PPTC7 NAALADL1 TGM1 LAP3 HIRA RPGRIP1 POLQ ARHGAP6 CFAP184 TGFB3 SPOPL FOXD3 GRIN3B NCBP2 PIK3R1 SLC36A1 LRRC15 ZNF765 SLC35C1 KRT5 CASS4 DHDH LINC02798 TMED6 SYCE3 C2orf92 PLSCR3 MDK UNC13A SIRT4 ICA1L DRD4 FAM91A1 FAM117A CCT6B ZG16 NFATC4 LRP12 WNT5B SAMTOR MEOX1 CCDC9 PTGS1 ZCCHC3 LDB3 GAS1 ARL2BP ZNF184 LANCL3 MARCHF3 ACOT1 DLK2 SH2D6 ADAM8 TBC1D10B CPED1 CTSW SYNGR4 TRIML2 C1GALT1C1L C17orf113 IFI27L1 DLG1 ADTRP AEBP1 TPM4 PAQR6 HCN4 DMBT1 PLIN1 RGS19 ANG B3GNT3 CD22 HIC1 PLEK2 CKS1B RAD23B ATF7IP2 ATP6V1G2 ZBTB12 ZNF227 YBX1 B3GNT5 SLCO1C1 DDO TRPM5 THTPA ZNF57 TTC21A STEAP4 USB1 SCGB2B2 SENP5 OGFR PCK2 LRRC56 CHST14 SYTL2 TRIOBP KLF15 TSPOAP1 FBXO27 C1QTNF2 ELK3 CTSH SPSB3 PLK5 SERPINF1 MESD TLK2 DYNLRB2 SPINK5 SHC3 RAP2A MYO1G PPARG NUDT3 EDNRA ZNF695 KPNA4 LSMEM1 CMTM4 NHLH1 ZNF280C SBK3 PLEKHO1 ADAM15 CBR3 CCDC159 FKBP1C FOXD4 ZNF766 ZNF860 VSIG10L2 PIK3CD PAGE2 ERAP2 GRIPAP1 BTBD7 CCDC177 CCDC80 ANGPTL2 HOOK3 CASP7 TACSTD2 SULF1 KIAA1217 LSM11 AGPS PKP1 MINAR1 TNRC6C YPEL1 ZCCHC2 KATNAL2 ACER2 WBP4 MYL11 SIPA1L1 H2BC5 CBX1 ARNT2 LEKR1 PODXL2 ZNF284 MEX3D SLC16A4 TYMP SPNS1 PLCB2 LMTK3 CIMAP1B C4BPA CRYAB SDCBP XKR5 LYPD6 ZCWPW1 R3HCC1 SLC7A8 C2orf76 BICRA RAB35 CFTR LRRC75A TRIM59 PLSCR4 ANKRD1 STAC MT2A KLLN CNOT6 QSOX2 EHD4 SCNN1D MPV17L MYO15B ZNF721 SMURF2 KIAA1549 ZNF572 IFT27 MUC5B CLIP2 ADD3 ZDHHC16 ZNF501 RRBP1 MRPS17 PGM5 SAXO4 LRRN2 ECE1 LKAAEAR1 CARD16 PHKG1 AVL9 NINL NES GANAB HOGA1 LRRC26 ZNF836 RNF32 HABP4 DDX47 NAALAD2 ALPG SRI SYNE3 DKK3 ALKAL2 ZMAT3 PIK3CB SETBP1 ANKRD46 TNFRSF25 CALU IGFBP4 CFAP119 ACTA2 SPTBN5
